Paper: PMC6177479
Gene lists read by software from the paper's tables and supplementary files (Rummagene). Names were converted to human gene symbols, whatever the organism studied; row order is not kept.

Column: 41598_2018_Article_32984.nxml--Genesymbol
Caption: Functional annotation of the 180**4**  Group III (SD1 vs MARC-145)NASPPCK2FLNCFASNHNRNPABTOMM5DDX3XLMNALMNB2PRPF8FLNANCLMYL6BRPS20IMMTAHNAKAARSPDGFRAHADHSPARCMKI67C14orf142ATP5A1INTS5HSPE1PCNAPGK1POLR2BRPL27DDX58AIMP1XPO1RBMXNCSTNHSPA8NUDT1NPC2UBR5ANXA2VCLAKR1C3DDX3YWARSPSAP
Genes (99): AARS1, ACAT1, AHNAK, AKR1C3, ALDH1A1, ALDOA, ANXA2, ANXA6, ARL6IP5, ATP5F1A, CAND1, CAPN1, CCT3, CCT8, CFAP20, CKAP4, CLTC, COPG1, CSE1L, ECHS1, EEF1G, EIF3A, EIF3E, ERH, FLNA, FLNB, FUS, G6PD, GART, GBP1, GFPT1, GON7, HABP4, HADH, HNRNPA2B1, HNRNPCL1, HNRNPM, HNRNPU, HNRNPUL2, HSP90AA1, HSPA8, HSPD1, HSPE1, IARS1, ILF3, IMMT, INTS5, IPO7, ITGB1, KHSRP, LMNA, LMNB1, LMNB2, MATR3, MDH1, MDH2, MKI67, MMS19, MTOR, MYL6B, MYO1C, NUCLEOLIN, PCK2, PDCD11, PDIA6, PGM1, POLR2B, PRDX6, PTBP1, QNG1, RALY, RARS1, RBMX, RPL27, RPLP0, RPS20, RPS3, RPSA, RSL1D1, SEC22B, SF3A1, SF3B2, SMARCC1, SOS1, SOS2, SP1, SSB, SYNCRIP, TALDO1, TCP1, TLN1, TUBA1A, TXN, UBR5, VAV3, VIM, WARS1, XPO1, YWHAE

Column: 41598_2018_Article_32984.nxml--genesymbol
Genes (44): AARS1, AHNAK, AIMP1, AKR1C3, ANXA2, ATP5F1A, DDX3X, DDX3Y, FASN, FLNA, FLNC, GON7, HADH, HNRNPAB, HSPA8, HSPE1, IMMT, INTS5, LMNA, LMNB2, MKI67, MYL6B, NASP, NCSTN, NPC2, NUCLEOLIN, NUDT1, PCK2, PCNA, PDGFRA, PGK1, POLR2B, PRPF8, PSAP, RBMX, RIGI, RPL27, RPS20, SPARC, TOMM5, UBR5, VCL, WARS1, XPO1
